Paper: PMC10982689
Gene lists read by software from the paper's tables and supplementary files (Rummagene). Names were converted to human gene symbols, whatever the organism studied; row order is not kept.

Column: Supplemental_Tables.xlsx-Table_S16-Supp_Table_S16_Cell_cycle_Phase_genes_log10_expression_in_the_2-cell_Embryos
Genes (94): CHAF1B, TOP2A, CDC25C, DSCC1, MCM5, BUB1, ATAD2, TTK, GINS2, BRIP1, MCM6, CTCF, CDC45, ANLN, RRM2, CENPA, CBX5, HJURP, POLA1, FEN1, NUSAP1, E2F8, CDCA2, TACC3, NCAPD2, UBR7, CCNB2, CDK1, AURKA, BIRC5, CENPE, SLBP, WDR76, NUF2, HMMR, MCM2, ANP32E, UBE2C, HMGB2, CKS1B, DTL, MKI67, CASP8AP2, LBR, CKAP2L, RAD51, CDCA7, MSH2, ECT2, G2E3, BLM, EXO1, RAD51AP1, USP1, CKAP5, CCNE2, TIPIN, CDCA3, MCM4, CKS2, NDC80, NASP, DLGAP5, RFC2, KIF23, RRM1, POLD3, UNG, CKAP2, TPX2, PSRC1, AURKB, KIF2C, GAS2L3, PCNA, CENPF, CDC20, UHRF1, TMPO, SMC4, KIF11, CDC6, HELLS, RANGAP1, GTSE1, NEK2, RPA2, PRIM1, TUBB4B, GMNN, TYMS, KIF20B, CDCA8, CLSPN
